Gene lists read by software from the paper's tables and supplementary files (Rummagene). Names were converted to human gene symbols, whatever the organism studied; row order is not kept.

Genes (5): GLS, MPI, NPPB, TNNI3, TNNT2
Column: children-10-01479.nxml--Unnamed_0
Caption: A correlation analysis was performed and is described in **Table 5**  Correlation analysis of the studied variablescTnIcTnTBNPNT-proBNPCK-MBCK-MMGLSSMODMPI

Paper: PMC10528093
